Source: Rummagene, which extracts columns of genes from supplementary tables. Genes are given as human symbols even where the study used another organism, and not in the table's order.

Genes (43): PDK4 SLC25A42 COA6 FBXO17 ACACB RNF144B RPL3 RPL23 WDR81 HARS2 PKM IFI6 SERHL2 MSRB3 ALDH1L1 CAPN10 DDIT4 PDE2A FGFR1OP2 ENO1 LSS DMPK MRPS12 NDUFC2 PAPSS2 ACSS3 MRPL14 SH3BP5 SLC25A37 D2HGDH UQCRFS1 METAP1D TIMM23 ACSS1 MTX3 SLC25A25 ACSM1 OGDHL PPP1R15A OCIAD2 IFI27 HPDL RSAD1
Column: fimmu-15-1458264.nxml-Table_1-Gene

Genes (12): NDUFC2 COA6 MRPS12 RNF144B MRPL14 ACSM1 ALDH1L1 PKM HPDL RPL23 FGFR1OP2 CAPN10
Column: fimmu-15-1458264.nxml-Table_2-Gene

Genes (17): ALDH1L1 ACSM1 IL6 CD86 CAPN10 MRPL14 NDUFC2 PKM IL10 COA6 RNF144B MRC1 MRPS12 HPDL IL4 CD163 FGFR1OP2
Column: Table1.docx-1-CD86

Paper: PMC11521951
